Paper: PMC5575623
Gene lists read by software from the paper's tables and supplementary files (Rummagene). Names were converted to human gene symbols, whatever the organism studied; row order is not kept.

Column: brainsci-07-00103.nxml--Mutated_Gene_or_Genetic_Loci
Caption: familial adult myoclonic epilepsy, for example, five genetic loci have been defined ([20], see **Table 2**)  Genetic dissection of myoclonic disordersGLRA1GLRBSLC6A51: EFHC1 2: 15q14 3: 6p21 4: 5q12–q14 5: GABRA1 6: CACNB4 7: GABRD 8: CLCN2 9: 2q33–q36Cystatin BPRICKLE1A: EPM2A B: NHLRCIKCTD7SCARB2GOSR2KCNC1CERS1LMNB2PRMD8CLN1: PPT1 CLN2: TPP1 CLN3: Battenin CLN4A: CLN6 CLN4B: DNAJC5 CLN5: CLN5 CLN6: CLN6 CLN7: MFSD8 CLN8: CLN8 CLN9: ? CLN10: cathepsin D CLN11: GRN CLN12: ATP13A2 CLN13: CTSF CLN14: KCTD7NEU1SCN1A (80%) SCN9AKIF5ATBC1D24SLC6A1ASAH1del15q11.2–q13 Ubiquitin E3 ligase (UBE3A)GBANPC1I: HEXA II: HEXB AB variant: GM2ASLC2A11: 8q24 2: ADRA2B 3: 5p15 4: 3q26.32–q28 5: CNTN2MTTK, MTTL1, MTTH, MTTS1, MTTS2, MTTF et al.POLG depletion or mutationCYP27A1POLGATP7Bα-synuclein mutation, α-synuclein triplicationATXN2KCNC3ATN1HTTPSEN1PRNPNOL3SGCE18p11KCTD17
Genes (30): GBA1, SLC6A1, NOL3, ATXN2, PRICKLE1, CYP27A1, ASAH1, GLRA1, GLRB, SCARB2, PSEN1, HTT, NPC1, SGCE, SLC6A5, CERS1, POLG, ATN1, NEU1, KCTD17, GOSR2, PRNP, SLC2A1, KCTD7, KIF5A, LMNB2, TBC1D24, KCNC3, KCNC1, ATP7B
